Source: Rummagene, which extracts columns of genes from supplementary tables. Genes are given as human symbols even where the study used another organism, and not in the table's order.

Genes (139): ADM, AGR2, AK4, ALDH1A1, ANGPTL4, ANKRD28, ATP6V1F, BATF3, BCL2A1, CALM1, CAST, CCL2, CCL20, CCL3, CCL4, CCL4L2, CCL7, CD274, CD302, CD80, CEACAM4, CLEC5A, CNIH4, COL3A1, COXFA4L3, CPED1, CR1, CRTAP, CTSK, CXCL1, CXCL12, CXCL3, CXCL5, CXCL8, CYSTM1, DEFB1, DNAAF1, DPH3, DST, DUSP4, DUSP5, EIF4B, ELOC, EPB41L2, EPS8, F13A1, FABP5, FCER1G, FLT1, FNIP2, FPR2, G0S2, GATM, GK, GNG5, GPR155, GSTO1, GTF3C6, HACD4, HES1, HILPDA, HS3ST3B1, IDO1, IER3, IFI6, IFIT1, IFIT3, IL1A, IL1B, IL1R2, IL1RN, IL6, IL7R, INHBA, ISG15, ISG20, ITGB8, KRT18, KRT8, LCN2, LGALS3, LPAR6, LTA4H, LY6E, MMP12, MMP19, MTHFS, MXD4, NBR1, NFKB1, NKG7, NOTCH2, PDCD4, PHLDA1, PHLDA2, PIM1, PLA2G2D, PLAUR, PLBD1, POMP, PTGS2, REG1A, RHOH, RPL22L1, RTN1, SDC2, SDC4, SDS, SEC61B, SELENOP, SERPINB9, SESN3, SLAMF1, SLC39A8, SLC7A5, SLC9A9, SLCO4A1, SMIM3, SORL1, SPARC, SPHK1, ST14, SYNE1, TIMP1, TLR5, TMEM120A, TMT1A, TNFAIP6, TNIP1, TNIP3, TRAF1, TXN, TXNIP, VNN1, VNN2, YPEL3, ZBTB20, ZFHX3, ZNF706
Column: jitc-13-11-s001.docx-1-Gene

Paper: PMC12645621
